Paper: PMC8990802
Gene lists read by software from the paper's tables and supplementary files (Rummagene). Names were converted to human gene symbols, whatever the organism studied; row order is not kept.

Column: Data_Sheet_2.xlsx-Supp_Table_20-Unnamed_2; Data_Sheet_1.xlsx-Supp_Table_20-Unnamed_2
Caption: Click here for additional data file
Genes (89): ABO, ACAN, ADAMTS3, ADARB1, ADGRB3, AFG2A, ANKLE2, ARHGDIB, BACE2, BICDL1, BIN3, CABLES1, CACNA1S, CADPS, CAMTA1, CDC14B, CDC25C, CELF1, CFAP251, CNIH4, COX7A2L, DCAF12, DGKB, DGKG, DHRS11, DIP2B, DLG4, DLST, DNAJC11, DPY19L3, ERBB3, ESR1, FBLN7, FBXW8, FILIP1, FTO, GAB2, GFPT1, GGNBP2, GMDS, GNB1, GSK3B, HDHD5, HECTD4, HEMK1, IDUA, ILRUN, ITGAL, ITGB8, ITPK1, KIT, LINC02210-CRHR1, LLGL1, MAP4K5, MARK3, MDGA2, MGMT, NADK, NALF1, NT5C2, NUDT6, NUP210, PAPPA, PDE4B, PIN1, PML, POU6F2, PPL, PTK2B, RANBP17, RBMS2, RGS17, RRH, SCUBE1, SH2B3, SKOR1, SMCO4, SPI1, TANGO2, TEAD1, TEAD2, TMPRSS11E, TNRC6B, TRAM2, TSNARE1, TSPAN9, UNC79, WWC2, ZNF536

Column: Data_Sheet_2.xlsx-Supp_Table_20-Unnamed_5; Data_Sheet_1.xlsx-Supp_Table_20-Unnamed_5
Caption: Click here for additional data file
Genes (18): BNC2, BPTF, CAMKK2, CCDC88B, CFAP61, GPHN, GRB10, GRM8, MMRN1, RALGPS1, SAXO1, SGCZ, SMAD6, SSBP2, ST7L, SUPT3H, VPS13C, ZNRF3

Column: Data_Sheet_2.xlsx-Supp_Table_20-Unnamed_8; Data_Sheet_1.xlsx-Supp_Table_20-Unnamed_8
Caption: Click here for additional data file
Genes (42): ABCB11, ADARB1, APOB, ARL15, ARMC2, ATXN2, BABAM2, CELF1, CELSR2, CERS2, EXOC6, EYA2, FTO, GPAM, HNRNPK, INHBC, KIT, MARCO, MB, MCC, MYO1H, NFE2L2, NPEPPS, NR1I2, PCSK9, PGS1, R3HDM2, RAB5B, RANBP17, RPS6KL1, SH3YL1, SORCS2, ST3GAL4, TBKBP1, TF, TMPRSS11E, TOMM40, TRANK1, TTC39B, VLDLR, WWP2, ZHX3

Column: Data_Sheet_2.xlsx-Supp_Table_20-Unnamed_11; Data_Sheet_1.xlsx-Supp_Table_20-Unnamed_11
Caption: Click here for additional data file
Genes (8): AKR1C4, BRWD1, DGKG, HNF1A, HNRNPK, JMJD1C, MARCHF8, MTCH2
